Paper: PMC5425508
Gene lists read by software from the paper's tables and supplementary files (Rummagene). Names were converted to human gene symbols, whatever the organism studied; row order is not kept.

Column: 18_2017_Article_2463.nxml--Enzyme
Caption: ability to cleave and convert these peptides to shorter, more benign forms [164–167]. Table **2**  Amyloid β-degrading enzymes in Alzheimer’s diseaseNEPIDEMMP-2MMP-3MMP-9ACEECE-1Cathepsin BCathepsin D
Genes (6): ACE, ECE1, IDE, MMP2, MMP3, MMP9
